Paper: PMC11801220 (part 3 of 4)
Gene lists read by software from the paper's tables and supplementary files (Rummagene). Names were converted to human gene symbols, whatever the organism studied; row order is not kept.

Column: NIHMS2038999-supplement-15.xlsx-Exc-SNTB1-gene
Genes (197): SIPA1L3 OSBPL8 ENTREP2 NR2F1 ATP2B2 ENDOD1 SST LPP CACNA2D3 SPIDR KCNH5 CDK6 OTOGL FSTL5 SUSD4 COL25A1 ALPK1 BCL11A ARL15 PLCB1 CUX2 KIF13A KCNIP1 EPB41L2 FGFR1 MOSMO NKAIN3 LRRC49 PLCH1 SMYD3 CD47 ADAMTSL1 LRRTM4 DPYSL5 DNAH5 CACNA1I UBASH3B DACH1 ANO4 RNF157 SMPD3 GSG1L GNAS PENK TIMP3 NRIP3 DGKB PARD3 GUCY1A2 EPHB6 NLGN1 PDZD2 DNAH9 ADAM22 ABLIM1 GPCPD1 ARHGAP32 KIAA1217 EPHA8 SIDT1 LRP1B UBE2E2 CA8 PTBP3 PLPP4 LRRC7 ATP8A1 BBX PLD1 RAPGEF5 NETO2 SLC4A7 PTPRT NECAB2 PTCHD1 ANK3 LEMD3 IAH1 DOCK11 NRG3 SLC6A1 SDC2 GLRX GRK5 DLGAP2 PURG CDK14 TNIK SV2B USP54 PLCB4 PLPPR1 NCAM2 PDE3B MYOM1 ANKS1B MGAT4C LMTK2 LARGE1 CDH13 CDC42BPA CNTNAP2 GPC5 CADM1 TEAD1 AK5 SLC35F3 PRKCB FRMD4B DSCAML1 GRIN3A MAGI1 GRIA4 VSTM2A SCN7A MCTP1 STK39 CCDC88A ADGRB3 DENND2C AMPH GRIA3 MMP16 PCDH15 PRR16 OPCML STAC ABCC1 PCMTD1 OTUD7A SEL1L3 FAM222A DGKG PTPRQ LINGO2 BAALC SLC6A7 SPEF2 KIF26B LIPC HS6ST3 ADARB2 GRID2 PRICKLE1 HSD17B12 GRIK2 RGL1 ADAM23 ANO6 CSMD1 ZMAT4 CALN1 ARFGEF1 NALCN GPC6 LNX1 ATP8B4 ERC1 KCNC2 SERPINI1 GRIA2 GABRB3 CAMK1D LRTM1 BMAL2 MAGI2 TENM2 SLC12A3 SORBS1 UNC5B TBC1D4 LRRTM3 VWC2 TMEM132D ZNF248 PTPRB TRHDE KCNK10 FNIP2 MPPED2 BCL11B MORC1 GRIP1 SYN3 KCNT2 AREL1 CLSTN2 SNTB1 CSGALNACT1 ATP2B1 PTPRR MYO9A RGS7 EDIL3 DLG2 ZBTB20 ST3GAL6

Column: NIHMS2038999-supplement-15.xlsx-Exc-PBX3-gene
Genes (229): CPM GRIN2A DLGAP1 SLC47A1 PLAT KCND3 SLC9A9 CTTNBP2 COL1A2 FNBP1L EPHA8 NCAM1 KCNIP4 RNF152 OLFM1 MGAT5B PTPRO SNAP25 DOCK8 PAX2 CNKSR2 PARD3 PDZRN3 COPA GPM6A FBXL17 FAM43A AKAP12 KAZN GRIP2 LHFPL3 CHRM3 OSBPL8 ARHGAP18 SNX24 DCN C1orf21 PALS1 SYT1 HLF TCF12 FAF1 MMP17 SOX5 EDNRB XKR6 MDGA1 PLEKHG5 TRPV3 CNTFR THSD7B PTGFRN LYPD6 SCN9A NRP1 INSC PASK NFIA ATP1B3 LIN28B ZMAT4 PRUNE2 ENC1 ADRA2A CUX2 CENPF ZNF462 ITGA7 STAC2 RORA SORCS3 KDM4C GABRB3 MAP2K3 DDHD1 TCF4 STK40 ADAMTSL1 PXYLP1 RTL9 PTCHD1 NFASC UNC5D CPNE5 ITPR1 EBF2 PTPRD CCDC85A PCBP3 FAT3 CDH8 RGL1 LIMA1 HS3ST4 PARM1 RFX8 PYGB ATP6V0A1 KIRREL3 PDE3A GATAD2B GRIK2 TLN2 KCTD8 BRINP1 CBARP STK32A NXPH1 SPSB4 ANTXR2 PTPN5 TMEFF2 AHI1 KCNH8 PEAK1 SPRED2 P3H1 SKAP1 ROR1 BCL2 PDE9A KIF21A ZFPM2 SHISA9 PDCD4 SV2B TMEM255A SATB2 STX4 CHST8 NPPC MROH1 TMEM65 IGSF9B TMEM164 TNFRSF25 MGLL RBFOX1 OPHN1 KIRREL1 FAM219A TACR1 DISC1 DOCK4 EVA1A GRK3 PRDM8 RHOJ GFRA2 SCGN KCNQ5 IGSF3 HOMER1 SNX25 C8orf34 SLC38A1 PDE4B NMD3 TET3 HCN1 CEMIP2 NOTCH2 CAPN15 ECHDC2 DAAM1 PTDSS1 GRM1 CFAP58 GALNT14 FNDC1 GLRA1 TRPM3 PCSK6 CDH23 TMX3 FREM1 ACOT7 NTM SLC35F4 EBF1 RUNX1T1 RASAL2 CCSER1 TSHZ2 CAPN1 NRG3 PTGER4 CACNA2D3 FRMD4B BDNF SLC24A2 LIMK1 SLC5A8 FARP1 ADAMTS14 STIM1 CENPT GPR139 SLC1A2 POLE NTNG1 PPP1R13B ACSL3 SYT10 WIPF3 NFIX ATP6V1C2 MAP2K4 ATRNL1 LDB2 WNT7B LRFN2 TNFRSF21 GALNTL6 NDEL1 WDR37 NDFIP1 ZMYND8 TSPAN18 HPCA PLCE1 SPTAN1 GDA PHF3 KIF13B ADAMTSL3 PFKP WDR11 RTN4RL1

Column: NIHMS2038999-supplement-15.xlsx-Inh-CACNA2D3-gene
Genes (207): TENM4 CSMD2 CACNA1E MGAT5 ERC2 SLAIN1 SPECC1 TMEM47 ARHGEF11 SIPA1L1 C1QTNF4 CNKSR2 DAPK1 SYT5 LDB2 MAP3K5 KIAA1755 FAM20A PKP4 GALNTL6 SHISA6 CRADD NOS1 OPHN1 HIPK2 ASAP1 PLCL1 CPA6 ROBO2 AGPS JCAD CTTNBP2 MYO3A CDHR3 UGP2 CACNB2 CDH13 MEIS1 PRKD1 STUM DYM MTUS2 NR3C1 STK32A SST HM13 LPAR1 PLPP4 NALCN TRMT9B BDH1 ADAMTSL1 SLC24A4 ADGRL2 DPYD N4BP2L1 NBEA ABCA9 CHCHD3 CALB1 SPARCL1 SEMA3C HUNK CPNE4 SOBP LMX1B CTNNA2 SAMD3 TCF4 SUSD4 NFATC1 ARHGAP28 ZBTB16 NR2F1 MYO3B HRH1 SYT7 ITPK1 CABLES1 GABRB2 ANKRD6 RALYL TSPAN18 SPOCK3 CCDC30 CACNA2D1 GALNT13 GRIN2B SLC8A2 LARP1 CNTN3 CDH20 MSR1 TESC ZFHX4 TSHZ2 MAML3 MYH10 TMEM74 BTG1 PLCXD3 NPTX1 PPP3CA RNLS CHST7 ASIC1 GNG4 OSBPL3 EPHA6 SLC36A1 PLPPR5 NEK1 CACNG4 RFC3 IL1RAPL1 GRM3 SYT10 NDRG3 LIFR FGF14 COL4A6 RGS6 ORAI2 ECHDC2 EBF3 ASTN2 ADAMTS17 CDH7 GRIA2 ABCA6 DPP10 ASIC2 CTBP2 DOCK4 ATG7 KCTD12 ID2 NSG2 KLHL24 ARHGAP15 ELFN1 KLHL1 KCNT2 ENOX1 OTOF SPATS2L TNFRSF19 TMEM163 KCNJ6 KCNIP4 HPSE2 LRRK1 PAPSS2 ADCYAP1 STK10 ZNF618 WIPI1 KIAA1671 NKAIN2 DSCAM PBX4 BAIAP2 SORL1 SYN2 SYT16 DRC11 TTC23L DRGX CPNE8 SPOCK1 LOXL2 VAT1L FAM234B CTNNA3 STAMBPL1 ABCA5 SLC17A6 AKAP1 BAIAP3 EPHA5 STX6 NELL2 MAML2 CTNND2 DENND2A PLAGL1 PGM1 GREB1L LPGAT1 MICU1 SLC1A2 TRPM4 MOB1B PHF19 GRIP2 KLHL29 PRKG2 INVS ARID5B NIPAL2 EHBP1 GFRA1 ZNF462 CELF2 ABI2 ADGRV1 SSBP3

Column: NIHMS2038999-supplement-15.xlsx-Inh-SORCS1-gene
Genes (119): CLEC2L PLXNA2 LPCAT4 MAP3K1 DOCK8 PIK3CB CAMTA1 TRIM54 HHAT PARD3 KCNT2 STUM NPY1R TSPAN18 ELFN1 SCN3B RASGRF2 SYNPR ZNF536 MEIS1 NAV3 SCAPER STX1B AIFM3 ARMC5 CHL1 MAPK4 SYT10 KMT5B SMAD3 GABRG1 KCTD8 LUZP2 EPB41L4A ABCG8 DACH2 ACOT11 SNX7 TMEM131L GPAT3 SLC25A37 SSBP2 FNDC3A CAMK4 NIPBL DACH1 CACNG5 NEGR1 CPNE8 DAB2IP SEMA3C ARHGEF6 LMX1B MAML3 TBL1XR1 ADCYAP1 PDE4A RBFOX1 SYT2 SCN1A CALB1 CDH22 NR3C1 IDE SLC22A23 C11orf87 KCNIP4 CPNE4 PLA2R1 FBXL2 PSD4 GREB1L ANKS6 AGRN DYSF SYT9 KCNH8 BCL2 RASSF5 LITAF GNAL TAC1 NFIA PTPRD TMEM266 STARD13 GDPD1 OTOF DPYSL3 SACS KCNQ5 EBF2 MAML2 SYT5 FBXL7 GIT2 MEI1 ARHGAP9 GALNTL6 ACAN RAMP1 GPATCH8 CACNA2D1 FHDC1 STK32A SPOCK1 GPR158 CADPS2 SLIT1 RELN PDZD7 L2HGDH ROBO2 VWA5B2 DRGX CNTN4 EXTL2 SCN3A ATP10A

Column: NIHMS2038999-supplement-15.xlsx-Inh-NPY-gene
Genes (138): ZIC1 FAM110B SST SVIL MCTP2 KMT2C EPB41L2 ITPR2 TCF12 TSHZ1 FRMD4B ASB18 RBMS3 MN1 STMN2 NCAPG2 PLEKHA5 DRGX MCCC2 NYAP2 PPM1E ASIC2 DNAH8 BZW2 FOXN3 GPRIN3 ILDR2 MAPK4 ERBB4 SLC17A6 VSTM4 PTPRQ DNAH10 PCSK5 FRMD6 MAPK10 GRB14 PTCH1 FAT3 UNC80 SORCS1 SYT1 KIAA1549L NPAS2 KIRREL3 HS3ST4 SYNE2 ADAMTS20 LMX1B GRM7 BRINP2 NEIL1 SYT7 SGCZ DCC ABTB3 BMPER PCSK1 CALB1 SH3GL2 AFAP1L2 PCBP3 BCL2 PDZD2 MEIS1 RGS7 PTPRO DUSP10 LUZP2 RELN OLFM3 PCSK2 CHRM5 MAML3 JUN SUGCT ADAMTS2 SPHKAP RASSF8 CDH10 FAM184A ADAMTS16 RIPOR3 SH3D19 CD109 SIK3 HOXA3 EBF1 DPP6 LCLAT1 COL23A1 SDCCAG8 AKAP13 FBLN7 FANCC SEMA3E MOXD1 TMEM117 CEMIP2 PTPRG FUT8 MAGI3 PDZRN4 SIPA1L2 VAV3 PPFIBP2 NTRK3 KCND3 TRIM71 CD82 CA10 SEMA6A PTCHD4 DOCK10 KCND2 NIPAL3 PTPRE NRN1 SPSB1 ZNF804B HTR7 UBE2E2 SLC24A4 ANO10 CDKL5 TENM2 PLEKHA2 RET FLRT2 CPNE4 GALNT14 DOCK4 PEX5L AUTS2 TMEM163 LDB2 KCNH8 EBF2

Column: NIHMS2038999-supplement-15.xlsx-Inh-MEF2C-gene
Genes (219): PCSK2 ACVR2A KHDRBS3 SERINC1 SERPINI1 HELB PLXNC1 HCN1 PARD3 ALDH1L2 MALRD1 SPOCK1 TEC CTNNA2 SYNPR APP SLC6A17 ITGA4 COL14A1 SHISA9 GNG4 PTCHD4 SLC30A1 CNR1 SYNJ1 CDH8 UBR3 RECK CLSTN2 MAP4K3 SEMA3D DAPK1 CALD1 NRP1 KCNAB1 ARHGEF9 ROBO2 SNX9 SST MAML2 CDH3 ATP6AP1 LTBP1 STUM SCN11A PHACTR1 RALYL FRMPD4 KCNH8 FBN1 SLC22A17 KCNK10 PLD1 LAMA1 EZR ADAMTS5 CDH13 BAALC DMD PTPRD MEIS1 SORCS1 EXOC4 ANKFY1 PSAP RFC3 DRGX NEDD4 B3GALT5 SAMD3 CACNB2 CNTN4 PENK NIPAL2 CPPED1 SLC24A4 ATP8B4 ST8SIA1 GRID2 TMEM163 HSPA13 PLD5 RAPGEF2 MIGA1 CACNA2D1 TSHZ3 TSPAN5 AFAP1 ZNF536 GRB14 TRPS1 PLCXD2 TNR IGFBP2 TNFRSF19 PTPRF ZNF618 RAB27B GRIN1 FST GSTO2 SEMA6A CACNA1E CELF2 SLC35F4 LDLR CBLN2 NRIP1 GMDS SEMA3C VPS50 KCNJ6 SRRM4 SORBS2 KLHL29 TXK NR3C1 AR TCF12 VAV2 PRICKLE2 ADCYAP1 CA10 WDR49 CAMKMT MKNK1 PDE9A NPY1R CCDC149 ARHGAP6 DPYD CNTN3 HMCN2 SYNDIG1 INPP4B BRINP1 NIN SYT10 EBF2 SLC6A11 SORCS3 GNAL PLEKHA5 ADARB2 PRR16 SERPING1 MTUS2 UNC80 NTM ADCY5 NEDD4L RABGAP1L DSCAM APPL2 GRIK2 RAVER2 ZNF521 SMYD2 TENM4 OTOF SOX5 KCNMB4 FHOD3 PTN RORA ANO3 TNKS TMCC3 MAML3 STXBP5 PREX2 TSPAN15 SIPA1L2 HOMER1 DNAAF9 SH3GL2 EFNA3 GRID1 VSTM2L ROBO1 VWA3A PLXNA4 RCAN2 TMEM132C PGM2 SYTL2 KHDRBS2 ARHGAP26 PRKD1 KIAA1958 LDB2 FRZB CPNE4 MEF2C GRXCR2 NELL2 COL11A1 RBMS1 NTRK3 FRS2 DENND2C DOCK8 TMEFF2 EDIL3 RNF144B ARID3B LMX1B ROR2 MAPK4 SLC17A6 LUZP2 MYO16 ITSN1 ITGA9 CALB1 SHISA6 SLC24A2 KAZN EPHB1

Column: NIHMS2038999-supplement-15.xlsx-Inh-NXPH1-gene
Genes (168): KLHL1 CCR3 NAV3 RNF152 MMP16 P2RY1 TRPS1 DAPK1 FHOD3 RECK SORCS1 MAML2 HS3ST5 NTRK2 CNIH2 SPOCK1 SPARC HIF1A EPB41L3 DOC2A CNTN6 LIG1 PIP5K1B PCDH7 TTYH1 FSTL4 DAB1 PTPRD SEMA5A MEIS1 FOXN3 EBF2 KHDRBS2 SLC35F4 NRP1 SLC30A1 WIF1 VAV2 CA10 EBF3 EPHB1 RAP1B CHSY3 ZNF521 FGF12 MSRA SERPINE2 ARHGAP26 CACNB2 PRICKLE2 UNC80 CDH11 NT5DC1 VWA3A GALNTL6 SEMA3E GREB1L FAM241B SLIT2 SIPA1L2 RCAN2 GRID1 PDE1B PLEKHH2 MAP3K20 SH3RF2 LAMA1 EID2 SCARB1 PTPRS WDSUB1 FMNL2 ASIC2 CMSS1 GXYLT2 NUP93 GPR180 TXLNB SORCS3 NTRK3 NQO1 SHANK2 FRK NEDD4L RORA INPP4B PLD5 MAPK4 RAPGEF4 SOX5 PCDH15 NPY1R PARD3 MDN1 CAMKMT SYT7 PHACTR1 PEX5L SLC35F1 SLC7A14 MBD2 GSG1L CNTN4 DNAH3 GALNT16 WWP1 PRR16 LMX1B NAV2 RNF150 ALK CDH13 DYNC1I1 SLC16A10 ACSL3 PCNX2 MAP3K21 TPM4 TMEM132C LDB2 LRRC4C LHFPL6 ARPP21 TCERG1L GRAMD2B LTBP1 GRID2 CLMN UNC5D POU2F1 TSHZ3 LY6H TSPAN15 DNAJC6 SORL1 SERPING1 WNK1 GALNT18 ZNF423 PTN SYNDIG1L ROBO2 PIK3CD STK10 IL1RAPL1 NT5M RABGAP1L SLC2A6 SYT6 CACNA2D1 ADGRB3 CTSC PAWR NRCAM AK5 SERPINI1 GAS2L1 DSCAM NOVA1 CREG1 STAT6 KIAA1549L SYT4 MAML3 VSTM2L DHRS3 UNC13C DOCK5

Column: NIHMS2038999-supplement-15.xlsx-Inh-PDYN-gene
Genes (177): OPCML ELMOD1 PPM1H ALCAM ABLIM1 CALB2 RADIL ELFN1 PKNOX2 PTCHD4 FLRT2 KBTBD12 NOS1 TRIM67 ST6GAL1 PLXNC1 SNTB1 ASTN1 HTR4 NFIB LRGUK ZNF276 GUCY1A2 GFOD1 ITM2C LRRC4C VWA5B1 PRR5L TMTC1 CNTRL EFR3B SPOCK2 GRID1 KANK4 SSTR1 FRMPD4 PIANP SKOR1 XYLT1 ABTB3 LDB2 NRN1 PRKG2 SPATS2L DACH2 BRINP3 C11orf87 TTC28 CORIN EDNRA PRELID2 TSPAN33 ZNF521 ADISSP RPS6KA3 ACP2 DCC CRIM1 ADAMTS15 NWD2 TNIK ADCYAP1 HS3ST4 ATP11C LHFPL3 DCXR PIK3IP1 SH3RF3 OSBPL10 WASF3 TMTC4 LY6E TRIO ITGA11 CHST8 PRRC2C TMEM132C MTM1 CCDC187 CCK DNER FADS1 MTUS2 MAGI3 COL6A3 SLC8A1 OXR1 TCF7L1 SCRG1 DOCK8 THRB AFF3 SLITRK5 TMEM9 GLP1R SEMA3A PBX1 SOX5 KCNMA1 GPRIN3 FMNL2 TLX3 TMOD1 CPNE8 DSCAM ENOX1 SLC17A6 MAMLD1 ATP8A2 MAPK4 CDH4 ZEB2 SYT14 EPHA5 NLN GK5 ADCYAP1R1 CAMK1D PLXDC2 PLCB4 VSTM2L MEIS1 ARHGAP20 NELL2 LRP6 NHLH2 SGPP2 PATJ RELL1 ERBB4 CHSY3 ATXN1 SEMA3C BMP7 PHACTR1 INHBA KCNN3 MBNL3 DLG2 MAN1A2 COL16A1 MAML2 PPFIA2 CACNA2D1 EBF2 FSTL4 PBX3 GREB1L RERG TMEM163 RNF152 CSMD3 CA10 ARHGDIG SLC39A11 TMEM255A IGSF8 OTOF PCSK2 COL4A5 MCTP1 PCDH8 NXN RHOBTB2 CNGB1 SERTAD4 NTRK3 ABCG1 HSPA12A BLCAP NAV2 FHL1 GRIN3A RIN2 BCL2 TRIOBP ADGRV1

Column: NIHMS2038999-supplement-16.xlsx-Exc-BNC2-gene
Genes (335): HIP1 AMPH EPHB1 LRRC55 STAT4 ADAMTS16 SPAG16 SLC6A1 PRICKLE2 ABR WWC1 RBMS1 ROBO1 MAD1L1 CHL1 CSMD2 PCDH9 SETBP1 GRIN3A PALLD ANK2 ADAM23 FUT9 TRPC5 FAM124A HS3ST4 LRRC4C TAPBP SHISA9 PTPRN2 IQGAP2 RYR2 PDZRN4 ABLIM2 GNG12 RYR3 NECAB1 HMGA2 ZRANB2 TRIM24 ANKRD44 SYT4 TMTC1 KCNMA1 UNC13C PDZD2 WDFY3 GRIN2B RGS6 LAMP5 FAT4 SLC9A9 GRIN2A ZNF804A GRM7 HS6ST3 LDLRAD4 NETO2 CRHR2 CAMK2A STIM2 PSD3 DAB1 KIF13A SYN3 THSD7B GPR158 PLPPR1 FAT3 DLGAP1 MTSS1 ZMAT4 SGSM1 S100A10 MAN1A2 GRM1 MEIS1 PLXNA4 ALMS1 SLC24A3 DMD VOPP1 GABRB1 KCNH5 SLC35F4 ATRNL1 IL1RAPL1 RAB3C LCORL RIMBP2 DNAH9 COL11A1 SERPINI1 GRIK1 FMN1 ACYP2 CELF2 NRCAM FSTL5 PCDH7 SNTB1 LRRC7 CHCHD10 MAML2 ARHGEF40 SUSD4 CACNG4 FAM13C KHDRBS3 MTUS2 DPYD KIAA1217 RCAN2 PCBP3 CADPS2 EBF2 EBF1 PPARD TSHZ3 LUZP2 SEMA3D KSR2 HDAC9 GABRG3 GLRA2 GRIK4 SMIM12 ERICH3 CDH18 KCTD1 CNTLN NEGR1 OPRM1 GLIS1 SPIDR TMEM163 BNC2 LAMC1 TRPC3 PREX2 FGFR1 SLIT3 DPYSL3 VPS13B POU2F2 BRINP3 CCDC171 RPH3A PKP4 VAT1L ZNF385B B3GALT1 SEZ6L SNTG1 PCDH15 CHRM3 CACNA2D3 THSD7A ATP2B2 MAGI1 EPHA3 ASIC2 LRFN5 CFAP54 PTCHD1 SORCS1 ZC3H8 OLFM3 GALNT7 HECW1 GSTCD DSCAML1 NRXN3 JARID2 TRHR SHISA6 GRIA1 RGS7 DOCK10 LRRTM4 RBFOX1 ADAM12 ADAM28 AMOTL1 CACNA1I PBX1 NDRG2 SCAPER GRM5 SV2B SESTD1 NEBL PITPNC1 CDH13 C8orf34 IL1RAP SOX5 NR3C1 FREM1 SPOCK1 PDE11A COL25A1 TENM3 PLCB1 SLC1A2 DLGAP2 GRIA3 RELN CPNE8 CFAP44 RALYL AJAP1 AFF3 RERE GABRB3 ADAMTS3 SLC16A2 RNF112 FBRSL1 TENM2 CDK14 EEPD1 NCAM2 WSCD2 DBNDD1 SMYD3 TRPC7 TIAM1 ERC2 PHACTR2 TAC1 ARHGEF3 RASGRF2 CELF4 ST6GALNAC5 TENM4 EPHB6 CLVS1 LHFPL4 ADCY8 NHS PDE10A DLG2 NTRK2 GAB1 CHRM2 DGKB IMMP2L NAV3 CNTNAP2 ARIH1 KCND2 NBEA TEX2 PHLPP1 GALNT18 TSPAN18 DSCAM CSMD1 GRID1 EGF CRTAC1 TRHDE CDH11 ARRDC3 LRP1B ABCD4 ENTPD3 GFOD1 GPC5 SMARCA2 TIAM2 VSNL1 KCNJ3 MYO16 PAMR1 ZBTB20 EBF3 ADCYAP1R1 SPOCK2 FAM135B KCNQ3 ARHGAP20 BMPER SGCZ KCTD16 PPP3CA FRMD4B FRMPD1 TNRC18 SUPT3H GAS7 CHST9 ARL15 XYLT1 LRRN3 PIP5K1B CLSTN3 ADGRB3 RUFY1 TSHZ1 DENND2A PRKD1 MAPK4 DCC EPHA10 SYT16 PTPRK ADARB2 NXPH1 TACR3 PLPP4 FBN2 C2CD4C BCL11A ZNF804B APP TRPC4 SSBP2 OPCML KLHL29 HCN1 CPNE5 RGS7BP CALN1 GULP1 VWC2L GRK5 PLS3 TACR1 RBM48 ATP2B1 DGKI CLSTN2 DLGAP3

Column: NIHMS2038999-supplement-16.xlsx-Exc-NMUR2-gene
Genes (291): PARM1 MAOB CCBE1 LRP1B LCA5 GRM4 CCDC136 SLC24A3 TENM2 MAGI2 SGSM1 SPHKAP NEGR1 EGFLAM NKAIN3 CDK5RAP2 DYNC1I1 ATP1A3 PTPRT OXR1 CAMTA1 RGS7BP CMTM8 FRAS1 KCNN2 RALYL VSTM2A CERS5 DOK6 FGF13 TMEM108 CHSY3 LCORL FAT4 ANKRD29 CACNA2D2 MCC DGKI EPHA6 ARHGAP6 ERLIN1 RPH3A RAI14 LIMCH1 RAB3C NREP MEIS3 CSMD2 AFF3 KCNMA1 TEX9 DCC AFF2 SYT10 TTC28 TTC23L HIP1 GRIN2A TSPAN18 GPC5 CHRM3 CALN1 SCN7A NHS ANO3 ADAM23 TLE4 EEPD1 ROBO1 PRKCB DNAJA4 XPR1 GRIN3A TPD52L1 PTPRN2 MGAT5B PAM SIPA1L1 CACNA2D3 ZMAT4 FAM184B UNC5D FHOD3 GABRA2 FAM124A TEX15 PTPDC1 LUZP1 PCCA SUSD4 PPFIBP1 AMPH TRIM25 DGKG RYR2 ADCY2 KCNH1 RGS6 KCNC4 TRPC5 TRPC7 MRAP2 ELFN1 ASAP1 DOCK1 ERC2 TTC19 FBN2 CLSTN2 SYN3 SYNPO2 TIAM2 TTC39C PTPRM SORBS2 DGKB ATXN1 RASGRF1 PARP4 NXPH1 HCN1 MEGF6 NTM SEZ6L HS6ST3 PLCXD3 KCTD16 NHSL2 FMN1 GHR NRXN2 SYT16 PKNOX2 BCL2 CA12 SEMA6D C8orf34 MYRIP PLXDC1 IGSF8 SPEG SNTG1 PAX2 ADARB2 KCNJ6 CFAP44 PRMT8 GABRG3 PDZD2 DOCK3 ZNF385B IQSEC3 PCSK5 NAV3 MAP6 GLRA1 CCDC30 NAV2 ADCY8 CDH2 TMC2 LRRC1 CHGB SNAP25 TRDMT1 B3GALNT2 TRAF3 RAB18 LIN7A PCDH19 GLRA3 SH3GL3 PTCHD4 KCNH7 ALK CNGB1 CERS6 ROR1 ANK2 TMTC1 RASGRF2 PLCL2 EML6 FBXO34 SPOCK2 PTPRB EML5 VSNL1 PSMG1 GPC6 CLVS1 TNRC6A GALNTL6 NRSN1 SPOCK3 VAT1L TNR GREB1L LRRC4C CFAP69 ATP1B1 MAST4 SPINK13 PRR16 PFKP CNTNAP4 ATP2B1 USP29 SYNDIG1 DPP10 SORCS1 GALNT13 CGNL1 PPP2R2B GRM1 PREX2 GAD2 RBMS1 LRP8 CMIP PLCB1 PPM1E GALNT18 DGKH KIRREL3 KHDRBS3 GULP1 SFXN5 FLRT2 LDB2 SGIP1 STXBP5 PGBD5 KLHL1 SGCZ PGAP1 DLGAP1 GRM5 CHL1 ALPK2 ADCY1 STRIP2 PCDH7 MPPED2 PLCE1 DOK5 B3GALT1 RBMS3 KALRN GAD1 ATP2B2 ELAVL4 NRXN3 TOX3 ZNF608 SEZ6 PHLPP1 SGSM2 FOCAD SPTB MAP1B ENTPD3 CHRM2 OGFRL1 SCN8A VWA5B2 NMUR2 C3orf70 ABR SLC35F3 DPYD RGS7 TMEM132D SOX5 FNDC3B AKAP13 LRFN5 SV2C NRCAM EXOC5 NPY5R WSCD1 TRPM3 PLPP4 PTPRR THSD7A FOXN2 CDH4 SPON1 UNC13C DSCAML1

Column: NIHMS2038999-supplement-16.xlsx-Exc-NMU-gene
Genes (341): ACBD3 LRRTM2 ADCY8 CDH4 COL11A1 CAB39L DIAPH2 TLN2 SLCO3A1 SSH2 TSHZ3 PKNOX2 TIAM1 EIF3H XPC NTRK3 DSCAML1 CCSER1 NAAA HECW1 SYTL2 FARP1 DKK3 SLC35F3 TLL2 GALNTL6 NCOA1 MELK CDH18 LRCH1 TRPC5 MSRA ADAM22 SNX11 GAD2 KIRREL3 BACH2 GREM1 RAPGEF6 MYO18B FSTL5 DAPK1 RERG UNC5C NEK10 PPM1E BCL11B PTCHD4 KCNH8 PTPRK ABLIM1 ZNF804B LIN7A NMU AGO3 WSCD1 CALD1 CDH10 ZFHX4 SHANK2 PID1 FRMD4A DAB1 SV2C CCDC39 PTGFRN AUTS2 DOCK6 SEMA3C SPHKAP ZNF804A FOCAD CCDC85A KLHL5 CRYL1 PTPRT IL13RA1 INPP5F PDE8A SCN8A ARAP2 SST CACNB2 CLASP2 HS6ST2 ZNF706 CAPNS1 GRIA1 FAT3 GRIK2 DPP10 PTPRU PARP1 MAGI1 TRPM2 PEAK1 SLC35F1 GAS7 RELN TOX NRXN3 AKAP12 DMD SYNDIG1 GPC5 HOMER2 RREB1 PLS3 TMEM132B NKAIN3 NTM MTM1 SIAH3 PIP5K1B HS3ST4 OTUD7A FASTKD1 VAV3 NKAIN2 FBXL7 PELI2 SLC8A1 MKNK1 KCNT1 RASAL2 FAM78B FRMD5 ERBB4 ARHGAP26 TASP1 EPB41L4B TPM1 SLC4A4 FAM20A SGCD ST6GAL1 PTCHD1 CACNA1D GRIK1 OPRD1 CALN1 GULP1 MGAT4C MPPED1 RNFT1 PLCH1 TMC3 RORB PPM1L LRRTM4 SFMBT2 FRRS1L IGSF3 RRAS2 SCN7A LDLRAD3 EPCIP MCC NTN4 GLI2 SGCZ RAB37 ATP2B2 PRKCA CNTN5 SERINC5 NF1 LRRTM3 MYT1 PPM1H SLC12A2 ANKRD44 CFAP69 GNAS MGLL C1orf21 TBC1D4 CLOCK CACNG4 TRIM9 TLE2 CREG2 TRPM3 DACH1 COBL OTUD7B DEPTOR ENPP6 CORO1C ZDHHC2 SLC27A6 MYSM1 STXBP5L TRHDE THRB CACNA2D3 YPEL1 ANO6 KCNC2 BPGM CNTNAP4 SLC6A1 ASTN2 FAM184A CHKA MTSS1 GLRA3 CLIC5 RGMA RAPGEF2 RYR2 CHL1 GALNT9 PPARGC1A MMP16 PHKA1 PRKCB SSBP2 SEMA6D TRPC7 ADARB2 LRFN5 FAH GRIN2B KCNH5 MPP7 PDZD2 CADM1 RXRG KCNK10 DCUN1D2 CHGB ST3GAL6 KIAA1217 NRSN1 LATS2 SNTG1 EDIL3 ARNT2 LASP1 SMARCA2 DGKB CEP85L KCTD8 RNPC3 MAML3 B3GLCT GPC6 OSBPL6 PLB1 HDAC9 CORO2B FRAS1 NAALAD2 ITGA9 SEZ6L SRRM4 HOXB6 ZFAND6 TSPAN8 KIT SLC6A16 AEBP2 NWD2 BCL11A SLC25A13 MYOCD ATP2C1 TTC28 MYLK ANO3 PLCB4 NXPH1 SNCA PCDH19 NHS HOXB3 CAP2 GLRA1 ATP1B1 NRXN1 GABRG3 KCNIP4 SLC2A13 MCTP1 PAX2 DLG1 IPCEF1 GSG1L RBMS3 VWC2L TMCC3 BEND6 GALNT13 TBC1D12 GRM8 LAMP5 ENTPD3 NTNG1 PCDH17 RGS9 PLXNA2 GRID1 PDE11A TSHZ1 IGF1R ZNF385B KCTD16 CD101 NREP MYO16 ADCY3 PBX3 ACTN1 CDH2 ANK1 ROBO1 EPB41L3 ANO2 FREM1 XKR4 LSAMP SIDT1 TGFBR3 SETBP1 KAT6B DLEU7 CEMIP GRIA4 IGSF21 RPH3AL ST6GALNAC3 AMMECR1 GPHN GREM2 PDZRN4 GTF2F2 ARHGAP17 USH1C HERC4 ANKRD55

Column: NIHMS2038999-supplement-16.xlsx-Exc-LMO3-gene
Genes (391): CTNND2 NCAM2 PAX2 ALK KAZN CACNA1E PTK2B PPP3CA TNR GSTZ1 MSMO1 HTR4 TENM2 SIPA1L1 EPHA3 NMT2 OCA2 NOVA1 NREP PRKCE PDE1C MGAT4C EVI5 HDAC4 ABLIM2 CABP1 LRRTM4 TRPM3 IQSEC3 GABRA3 FRRS1L GPC5 ARNT2 KCNH8 ARHGAP12 UNC13C SCN1A SNAP91 CNTNAP2 SVIL KCNIP4 CACNA2D3 ADARB2 ADAMTS6 FSTL5 ZDHHC2 TJP1 NKAIN3 HIVEP2 SYT1 LMO3 SLIT1 NRXN3 TENM3 ABLIM1 FRMD3 TULP4 ELMOD1 MYO5B KCNT2 SPHKAP ANK1 BCL2 MAGI1 CDH11 ARPP21 NIN GPR83 RGS17 ST8SIA1 LDLRAD4 CTPS1 CDH13 DMD DCC MPP7 SLC24A3 TENM1 MAP3K5 TSPAN2 TET2 SMOC1 NRG3 LACTB DACH1 MACROD2 SOCS2 ARHGAP24 SLF1 SYT10 SULF1 SETD7 DCLK3 PKNOX2 FDFT1 AVEN GULP1 CHRM3 CNTN5 C2orf72 LRRN1 CACNA1A JAM3 NADSYN1 CHSY3 GAD1 ZNF521 CHST9 DSCAML1 ADAMTSL3 BBS9 PLCXD3 PRKG1 PTPRJ PPFIA2 BRINP1 FGFR2 PRKCA NYAP2 DOCK2 SIK2 SLC27A6 RBMS3 FAM135B LARP1B WSB1 GNAS SETD3 PLCL2 DGKH SH3D19 PDZD2 GRB10 PRR5 EPS15 ASAP2 FRMPD4 CEP70 GRIP1 OSBPL9 ZMAT4 PTPRO NPFFR1 RPH3A UGGT2 RBFOX1 MAN1A1 NPPC PCDH7 ASTN2 PTPN2 SLC35F4 SUPT3H TSHZ2 DOCK4 IGF2BP2 FBLN7 GALNT18 ANK2 CCDC85A RYR3 CEMIP NRP1 CNN3 MBNL1 GPRC5B VAV3 PBX1 RASGRF2 SEMA6D ZNF536 GALNTL6 JAK1 CSMD1 SNTG1 ATRNL1 GHR ADAMTSL1 OSBPL6 UBE2E2 HOXA9 BRINP2 SLC27A2 KLHL29 SLC24A2 CPNE8 ARHGAP42 ADCY2 GRIA4 ABHD6 TMEM245 KCNJ3 IPCEF1 KIAA1549 PITPNC1 AP1G2 SLC24A4 AKAP13 EPB41 KAT6B OXR1 MFHAS1 LPP IL12RB2 CHRNA7 RNF150 NXPH1 ARHGAP6 MCU IGFBP3 TMEM108 SLITRK5 NR3C1 CADM2 L3MBTL4 NBEA SLIT2 CHST11 UNC5D ZNF804A WLS FBXW7 GALNT13 KCNQ3 LIMCH1 THSD7B EPHA6 NEURL1B KIAA0825 STXBP5 OPRM1 RPS6KA3 ESR1 STAMBPL1 ADGRA1 DPP10 PDE4B RPS6KA2 SYNDIG1 KCNAB1 ANKS1B NTRK3 PID1 MSI2 NOL4 EDIL3 SLC35F1 PRDM2 SOX5 SGCZ PTPRE SEZ6L ITPR1 ADCY8 ATP2B4 PPM1E DAB1 NTM KIF26B NRXN1 SEMA5A NLGN1 CORO1C PTGER3 KIT ARL15 ANKRD44 CSMD3 SEZ6 SV2C KCTD8 SORCS3 GABRG3 FMN1 HTRA1 TOX3 KLF12 HTR2C PPP2R2B ANO3 EFNA5 ZBTB46 GPC6 FRMD4A LHFPL3 FUT9 SSTR2 ZNF804B WWC1 TMTC3 GRIK3 NETO2 CDK14 PREX2 EPB41L4B CECR2 GRIN2A RHBDL3 HDAC9 RGS6 KCNK2 PLXDC2 CPLX1 INPP4B OPRK1 CTDSPL FAM163A PTCHD4 CACNG3 ARHGAP21 EPB41L3 KCNN2 KCND3 KCNH5 ERBB4 AMPH SYT2 THSD4 CAMK1D KLHL1 SHISA6 MYO16 KCTD16 MCTP1 MGST1 CPNE5 TCF4 NPTX1 ZBTB7C SYT6 OTOF CCDC3 POLA1 CDH4 MORC4 ATP11A LUZP2 MAML3 BACH2 KIFAP3 ELAVL2 IGSF21 CTBP2 HS3ST4 CD63 RAB3B GAD2 GRID2 SETBP1 GRIK1 PKN2 GRAMD1B ELMO1 C8orf34 FGF14 CRTAC1 USP3 ROR1 GLIS1 CHRM2 PDE4D MBNL2 MGLL PRLR MPPED2 ADGRB3 TRPC3 SYNPR AFF2 BAZ2B PTPRM CPEB1 CPNE9 DPP6 RBMS1 DPF3 LINGO2 CTNNA2 RORB RNF130 KIAA1217 PLCB1 SMAD1 GABRA5 GPR158 PCED1B AKAP7 PENK PCDH15 RCAN2 TRIM2

Column: NIHMS2038999-supplement-16.xlsx-Exc-SKOR2-gene
Genes (197): OSBPL10 NCOA1 RIT2 PKNOX2 DCC ITGA6 DCLK3 WSB1 C8orf34 ZMAT4 NEGR1 NELL2 GRIK3 HLF BAZ2B XKR4 SEZ6L PRKG1 HS6ST3 PDZD2 KCNH5 PPP2R2B FAT3 SLC24A2 CAP2 TCERG1L KCTD16 ARPP21 THRB BACH2 ATP2B1 ARHGAP24 CDH6 MRAS FBN2 SLC35F4 SLC6A1 GRM5 NRXN3 CNTN6 TRPM3 PHIP LRRN1 ACACA MAN1A1 KLF12 NTNG1 PTK7 COLGALT2 HTR2C RUNX1T1 KCNAB1 DAB1 TMEFF2 NTN1 SEMA6D COL5A2 ERBB4 TMEM132C FRMD5 EPB41L2 INPP4B CNTNAP2 PCBP3 FRMPD3 DACH1 GPC5 DLGAP2 TACR1 SPHKAP HIVEP2 SLCO3A1 KIRREL3 TMEM132D ELMO1 ITM2C GRAMD1B MGAT5 ATP8A1 DGKH NXPH1 PTPRK SLC7A2 DLGAP1 PDZRN3 HECTD1 DPF3 MSI2 RPS6KA3 RORB VSNL1 GAD2 NWD2 JAK1 FMN1 SYT9 NRP1 SLC24A4 PEX5L NETO1 PLD1 EPHA5 GABRG3 RREB1 PDE8B TNR HS3ST5 PDE4D FNDC3A PCDH9 TSPAN5 GREM2 PARD3B GRB10 RBMS3 PHACTR3 PLCB1 SYT6 NTM PEAK1 NPPC PREX2 CHD7 CLMP PRMT8 PLEKHA7 PAX2 CUX2 SAMD4A GPR158 NLGN1 STAC COL11A1 LUC7L2 OSBPL6 RIMS2 VAV3 MGLL SNTG1 TSHZ2 ALK CSMD2 SATB1 AJAP1 SPOCK1 ACOXL CHD5 KCNH8 DNER IL1RAP PLCXD3 DSCAML1 OXR1 SYT1 ACER3 CNTNAP4 TOX3 PPM1E PDE11A ADAMTS17 FAM184A SH3RF3 UNC13C HDAC9 CABP1 ZFPM2 TMCC3 RBMS1 EVI5 HECW2 NCALD SORCS2 GAD1 ANK1 CTTNBP2 EPHB1 UNC80 CPNE9 PIP5K1B SMARCA2 SYNPR TMEM108 MTCL1 ABLIM1 BRINP2 RAP1GDS1 PCSK2 ROR1 SGCD SEMA3E ZNF804A ADARB2 ZBTB20 THSD7A CACNA2D3 IQSEC3 COBL

Column: NIHMS2038999-supplement-16.xlsx-Exc-MAF-gene
Genes (429): MMD2 NEFH DPP10 SLC6A5 OTOF LCORL EPHB2 KCNK1 GPC5 GALNT14 MME GLCE SH3KBP1 DLG1 LRRK2 PTPRD MAP2 CHD6 TAC1 RPH3A TMEM64 NCOA1 RGS6 MAP7D2 MGAT5B PLPPR1 PDE7B TOX3 GBX1 MATN2 ARHGEF28 CFTR KIF26B GRM8 TSPAN5 KCNMB2 SCN1A PLEKHA7 ARPP21 GPR149 GARNL3 KCNH1 OXR1 KCNJ6 RASGRF2 GABRG3 NETO2 NTNG1 CACNA1A CAMK1D CACNA1E SDC2 CUX2 CNTN5 GABRG2 ARHGEF17 FBXL17 MPPED1 DGKB PCSK5 PRKCQ KCTD1 SCPEP1 CD24 TNR CNTNAP4 IGDCC4 SLC6A7 VEZT BCL11A WSCD2 CACNG4 CFAP161 GRIK3 CHD7 GABRB2 SLCO5A1 MAN1A1 CTDSPL HAP1 TMEM266 PLEKHA1 SLC1A1 ABLIM3 KCNIP2 FBXL7 FSTL5 CHRM2 NLGN1 SLC38A4 THSD7A AKNA MEIS2 PLCH1 MAMLD1 BCL11B PTPRB GALR1 STAT5B SPARCL1 CPEB2 GAD2 NKAIN2 PLCXD3 FRMPD1 PIGN SEMA6D PLK5 LRRTM4 CSRNP3 MGAT4C KCTD8 PAM ADARB1 KLHDC8A CPNE5 TBC1D30 GABRA1 PTH2R SDK1 PGM2L1 ADORA1 SPOCK1 DOCK4 WHRN TMCC3 PCDH9 CA12 PRLR PDE10A PHACTR2 N4BP2 PTPRT CNTN3 NXN PLCH2 VPS13C KCNH7 LRRC3B COL25A1 ACACA KCNQ5 NEGR1 PCP4L1 PTPRF STK32A PDE1A PDZRN3 GOLIM4 SSTR2 PEPD ARHGAP24 ZDHHC14 KCNA2 KCNC2 INPP4B SGCZ PTCHD1 BAIAP3 PAX2 DPYD RGS8 TMEM108 NEBL HEPACAM RASGRF1 LRP8 EPHB1 B3GAT1 SEMA5B RNF112 GRIK1 DOC2B GRB14 CHST9 ELMOD1 CADPS2 NAV1 PRKG2 HTR2C RERG CACNA2D3 KCND3 LUZP2 CTNNA2 GAD1 RAB40B CEP112 AHCYL2 CALY NPL PTPRK STX1A HS6ST1 GRIN2A DAB1 RRAGB NGEF ELN CA10 ABR TMEM255A DENND1B RAP1GAP2 ANK1 GRB10 ANKS1B AGAP2 KCNIP4 SLC16A2 TMEM132D LRRC4 FNBP1L PRMT8 ADARB2 DLG2 BBX NXPH1 VAT1L MYO1D GPR158 CPNE8 MRAP2 NTM SCN3A GRIN2B PLEKHG1 PIP5K1B IQSEC1 FLT3 ARHGAP6 AGPAT4 GLRA1 CPLX2 SYT16 EFNB2 ST6GALNAC5 CHD3 RNF115 PAMR1 FGFR1 GRIA3 CELF5 CDON MMP16 PTPRR B3GALT5 PLEKHA5 KCNB1 CNR1 GABRA5 MAF PDE11A KIRREL1 CCDC3 ROR2 CDH12 ENC1 ADAMTSL1 MAP3K1 SGSM2 ADAMTS18 CHRM3 MAST4 KCND2 SCG3 MCTP1 SYT9 ZNF804B EPB41L4B GCA MICAL3 GRIA1 CELF4 PCDH7 LRRC7 CD82 DOCK8 ARAP2 ANKRD35 RALYL IQSEC3 TSPAN18 C2CD4C CTNNAL1 SLC24A3 ZBTB20 INPP5A NPTXR ADCY7 CACNG3 COLEC12 PRKCA ELMO1 SYT6 FAM81A DAGLA CRACR2A OPTN SFXN5 FREM1 FSTL4 GNAS GRIK2 TRPC7 HS3ST5 SH3PXD2B ZBBX CGNL1 TMEFF2 LRFN5 TRPC5 BMP6 ATP2B4 P4HA3 SOX5 ABHD3 SMYD3 BRINP2 GRM5 KCNA1 MAP3K5 PENK DKK3 TRO FBN2 PACRG NRN1 PHIP SH2B2 NDST3 NECAB1 GRID2IP CHL1 FRZB PPP2R2B PSD ARGLU1 GAS7 TPRG1 CCDC50 CDH22 SLC6A1 FMNL2 PLCB1 LIN7A ITGAV DPY19L1 FRMD3 DSCAML1 LRBA CTNND2 GULP1 GRIP1 KCNK12 ADGRA1 ANKFN1 SV2B EBF3 FRYL ADAM22 GSG1L SSBP2 ARHGEF12 ARFGEF3 FAM124A SNCA COL27A1 HS6ST3 KCNAB3 DTX2 RIMS1 RELN LMO3 CDH6 COL11A1 PPFIBP2 TBC1D1 ZNF704 NRG3 SORBS2 RGS7 SALL3 SFMBT2 NYAP2 DPP6 CCDC112 RAB3C RORA CHD5 EDIL3 ANO5 NRIP1 EEF2K GLRA2 KCNH2 EPB41L4A THSD7B ERC2 MPDZ GNG2 KLF3 CPNE2 PARP8 KCNK2 KCNQ3 LRRN2 UNC5D B3GALT1 TPM1 CCDC146 PLD5 MYRIP NKAIN1 NRP1 PHACTR1 RGS9 GABRB1 LAMA4 ROBO2 KCNT2 SCN3B NCAM1 AKAP6 RASA3 CHST8 SKAP1 NPSR1 PAX8

Column: NIHMS2038999-supplement-16.xlsx-Exc-MAFA-gene
Genes (306): GFRA1 PHKA2 APP CDC42 EFNA5 STAC VWA8 GRM7 TPM1 GPC5 SFMBT2 ANO3 RASGRF2 PRICKLE2 GRIP1 PLCB1 PAH RIMS2 AGBL4 ZC3H15 PKD2 GABRB3 MYO10 NAP1L1 COL25A1 ASAP1 TTC39C CDH4 GAS7 YME1L1 ZBTB20 CPNE4 NTM SPAG16 BRWD1 MYO16 TSPAN6 EDIL3 TMEM163 LAMA5 DGKH RPS6KA2 GRIN2B MEIS1 CELF2 SH3KBP1 ATP1B1 ANKRD44 RGS6 NOS1AP VIPR2 PDS5B CASK RHOBTB3 DSCAML1 MYO1E NXPH1 CLVS1 LAMP5 SGK1 TLN2 COL6A2 SH3PXD2B BCL11B KCNMA1 HDAC9 ACSL4 SLC8A1 SRPX2 ZSWIM5 LONRF1 AJAP1 CNTNAP2 SLITRK1 TMEM132D TRHDE MAOB KCNT2 NTRK2 RBM17 FGFR1 AUTS2 GOLGA4 PHLDA1 PPP3CA BCL11A RBFOX1 RBMS1 CHGB DPP6 SOCS2 LANCL1 SV2C UBR5 CPS1 PEAK1 THSD4 CHRM3 DOK5 LGI2 ZNF804B WSCD2 LRRN2 PDE4D TRPM3 CHSY3 NCAM2 KIAA1549L CDH8 VWC2L ADCY2 XKR4 KCNH5 DOK6 KHDRBS2 RERE FRMD4B MYT1L NTN4 OVGP1 TMEM132B COL11A1 PLXDC2 NAV3 PENK SH3PXD2A SRRM4 KLHL29 ACTN2 PARD3B CSMD3 ZNF536 CAMK1D PLEKHH2 GPR158 PLXNA4 AP1B1 GALNT10 VAT1L DNM1L PKP4 NCOA1 SYNE2 UNC5D KLF12 KCNIP1 ARHGAP20 PDE7B LRP1B CPNE5 CACNB4 FLRT2 GABRB2 ARHGEF28 AHDC1 PDGFRB CHD4 B3GAT1 HECW1 EBF1 GRID2 SLC35G1 PCSK2 TNIK DSCAM KCNC2 PCDH15 OTOF SLC24A4 NRP1 LINGO2 RYR1 FAM135B TNRC6C DDR2 IL1RAPL1 TMX3 CERS4 CELF4 C1QTNF7 ZNF804A OSBPL6 ADARB1 PTPRT ASTN1 SPOCK3 AHI1 ANK3 COL6A1 SPON1 ANO4 HMCN1 LIMCH1 CHRDL2 SETBP1 PTPRR ZMAT4 CSMD2 MAML2 GRIA1 VSNL1 SPATS2L LRRC4C CDH13 TSPAN13 KCNAB1 TEX2 DPP10 SLC39A8 SON CHRM2 SYT6 NXPE4 PEX5L CALCRL RBMS3 KCNMB2 METTL24 DSEL SORCS1 SCN4B DCC PREX2 MBNL2 MATN2 SEMA6D B3GALT5 FHOD3 DOCK10 CAMK2A ROBO1 RAPGEF5 PDZRN3 PLD5 SF1 CAP2 NSG1 TSHZ2 YPEL2 MGAT4C KCND2 CNTN3 DACH2 EXT1 CRY2 SGCZ PDK3 LAMB1 PLPPR5 ADCY8 ELOVL5 NRIP3 CACNA1A CALM2 CACNA2D3 THRB JPH4 DLGAP3 ABCA8 SYT9 EPHA7 SHISA6 NSG2 ME1 EPHA5 WDFY2 AMOTL1 FAT4 ZNF608 RHBDL3 MMD RYR2 GRIN2A PITPNC1 SERPINE2 TRPC4AP SLIT2 MPPED2 NRXN1 RHPN1 UNC79 LRP8 CRADD DGKG UBE2QL1 BCL2L11 NFASC GRIN3A ZNF385B CSMD1 SDK2 MTUS2 ARHGAP32 DLG2 ST6GALNAC5 SLC35F3 LRRC7 FAR2 KCNQ5 FKBP9 LRRTM4 ERBB4 NRXN3 CDK7 PCDH9 ATP8A1
